Gene lists read by software from the paper's tables and supplementary files (Rummagene). Names were converted to human gene symbols, whatever the organism studied; row order is not kept.

Genes (253): AK5, SLC25A34, PDE8A, TERF1, IL24, TUB, LEP, CD80, ITCH, LRRC66, EXOSC3, NPFFR2, RABEP2, PIK3R3, DRD4, KCNC4, LHX3, CDC42, ATP6V1H, ST6GALNAC1, MEF2C, HASPIN, GPR37L1, PDE4D, USP14, CCAR2, SMG1, WNT7A, PLCZ1, NPLOC4, CRNKL1, SYNE1, USP33, MEIS2, KLF9, DYNLL1, SLC34A1, TCF15, GRIN2C, CRIM1, SKA2, RNF146, TAS2R40, LAMTOR2, FOXC1, NGFR, CEP135, ARPC1B, CEP43, MTNR1A, NUAK2, POLQ, DHX29, FZD5, HIF1AN, RNF123, DAZAP1, STK3, HRH3, XCL1, ANO6, CX3CR1, LENG9, ADAM9, H4C8, AP2S1, TRAF3IP2, SRSF6, MAPK15, PTPN6, DEFB103B, LEMD2, SLC46A2, ATL1, SOX11, CAMK2D, ACTN4, LAMP5, POU4F2, BBC3, KCNN4, RPS7, DCTN2, IHO1, STK11, AQP11, INTS4, PPARGC1A, TUBGCP3, MYCN, P2RY1, TUBGCP2, ZNF280D, PELI1, LFNG, MNAT1, MKI67, ZIC1, KIFC1, ARPC4, RIPK1, IQCB1, MST1R, PPARD, NPFF, NR1I3, SLC7A6, RHEBL1, STXBP5, TAF7, SSTR3, NRBP1, DCP1A, IKBKG, KRT71, CSNK1A1L, PRODH2, ASS1, BMP2, ADD2, DRGX, KYNU, STN1, PYDC1, RAB7B, ARFRP1, BAK1, PTRH1, TREX1, ROBO1, PAX6, UGT3A2, CDK5RAP3, LPCAT1, MTDH, ADRA1B, EPHB3, BIRC3, BMP10, ADM, PRKAA2, EPHA2, AGFG1, CALR, HDGF, SNAPIN, CD1E, CS, CAV3, LIPF, MAPK8IP1, TWF2, CDK2, HCK, USF2, GRP, NR1H3, CHRNB2, CD93, TEK, FMN2, NTRK2, MMP11, DUSP3, ZNF335, F2RL1, TUBGCP4, CUL2, FIS1, CDK13, ST14, MEF2A, SOCS6, JAML, DYNC2LI1, SLC1A3, ADCYAP1, CD34, HAP1, SLAIN2, STMN2, CYP3A43, CCDC22, HDAC1, GORASP1, TGFA, TGIF1, AKAP1, NKX2-1, PTPN5, MGP, COPS4, ADGRB1, RNF114, ADAMTS18, CHMP1B, UGT1A4, ELOVL5, WNT9A, OR6B1, PTRH2, NFKBID, OR52E4, CTSW, CR1, HTR1F, DMRTC1, COX6A1, RGS2, RCC1, LRRN3, HLA-G, PIEZO2, CD40, PSMD9, TNFRSF12A, EFTUD2, IL9R, PSIP1, LDLRAP1, CLIC1, SLC25A29, TMED1, RANBP6, ZFYVE19, INSL3, STX8, LPCAT2, SLC40A1, HLTF, GCK, DMPK, GLA, JADE1, SMARCC1, PRKCH, LIAT1, PLA2G10, SFRP2, BCR, IRGM, BTF3, NME4, TLX3, CYP1B1, SKIL, NOS1, KCNA1, KAT2A, P2RY11, SLC49A4, MOGAT3, ADAMTS1
Column: pone.0200003.s006.txt--Unnamed_603

Genes (253): AAAS, APC, PLBD1, SMAD5, P4HA1, MED31, USP9X, TLR3, BMPR1A, ETFDH, MRPS16, MDM4, DNAJC7, UCHL5, RAG1, RALB, TP53, VSX1, PRAMEF1, PRSS1, SPINK7, MECOM, CHRM5, AIDA, CYP51A1, SLC24A4, RPAIN, KL, CDC16, RAB3GAP2, BBS2, CYP4F12, ASB6, ADORA2B, APOA5, ARFGEF3, P2RX1, SLC38A6, NGFR, PFKP, PDE1B, CDH1, MXD3, TRAPPC8, GOPC, ITGB5, EBF2, ADPGK, TENT2, ARRB1, MDH1, CD83, PTPRC, OGFOD1, GABRG2, NEUROG3, ZBTB16, FAM156B, MYH7, SRCIN1, FOXO1, SIX1, PSME4, COCH, FAM20C, CBLN1, VAX2, H2AX, CLCN6, CCL2, EIF2B2, CDKN2A, MS4A2, SYNPO, TP73, LRAT, MYO7B, POLR2J, CAMK2B, GLI1, MLH1, HYAL2, OR4C46, PAQR7, SPN, CNTN4, BMPR2, MCL1, CD80, CNTD1, GLDC, KCNE2, NDUFV1, MR1, FUBP3, AMOTL1, RAP1GAP, UBQLN1, SNX3, FAAH, IGFBP5, SOX9, ATP1B2, ATAD3A, MED21, SOX4, CRBN, ATP6V0A1, PLA2G6, FKTN, AMELX, RPP40, CCL3, SYT5, TWSG1, HYDIN, MTOR, MAP4K1, IL17C, HPS4, CELSR3, MTA2, RAPGEF5, CYP1B1, FOXP2, MAPK11, CARM1, TIMM22, MMP2, MXI1, GPR21, DKKL1, POLR3G, CDIPT, IKZF1, GCH1, HCFC1, CHST1, LIN28B, IL15, RBMX, WIPF1, HAP1, CYBA, TRPM1, AKAP9, OR10A4, ALDH1A2, BORA, ATL1, OR2T12, ZNF268, CALN1, POLR1D, F7, RCC1, PRKRA, ADIPOQ, CACNB3, DLX2, KIF20B, PML, TLK1, FGF8, CDC42, WNT9A, CYP1A2, CUL2, NDUFS8, KIF17, FHL2, CLK3, F2RL1, DPYS, GBX2, OAZ2, GRIK2, IRF6, TADA3, PDK2, APOBEC1, CAMK2N1, PRKCQ, ROBO1, AKAP6, PAX1, PSMA1, TACSTD2, FEM1C, OXT, KCNC1, PTPN11, SNAI2, KIT, CCL7, SYCE1L, CHMP1B, CCL21, ACTR1A, ZNF746, DERL2, MRPS35, FKBP1A, NR2C2, CUL3, TICAM1, GGTLC2, DUSP3, ERMN, ACAA2, LRRK2, WAS, SMO, SNRPB, SREK1IP1, CCL13, RAB35, ERBB2, UMOD, AK7, LRPPRC, IPPK, ATP8B4, KIR3DL2, CDK5RAP1, UGT1A8, NPM1, LNPEP, PRAMEF11, MOS, DDX60, CDC42EP4, GDPD5, FES, GRIN1, ANXA5, SLC39A13, GATA6, ZMAT3, GSTM2, NAA50, SPAG9, SLITRK5, IST1, TRPV4, FOSL2, MYH3, PPP2R5B, KCNG2, R3HDM1, ITSN2, KIF2A, CRY2
Column: pone.0200003.s006.txt--Unnamed_604

Genes (256): NBR1, CEP72, TDG, RPTOR, OR2A42, TMEM126B, ARL11, INHBA, AJUBA, ING2, KCND3, MX1, SEMA3G, NUMA1, NGFR, CCDC8, MUC5B, TBC1D10C, GBP1, SHANK1, MZF1, NLRP3, ZNF217, DLL1, CANT1, PSME4, S100A14, PRKCQ, CAMKV, SLC9A1, ENO1, NXT2, SHROOM3, SNCAIP, RBM19, CTSK, HNMT, FRZB, DLD, SLC39A13, RXRA, WRN, POR, BMI1, APBA2, ASCL1, KIF26A, DUSP29, LHX2, CCL24, MRE11, EIF2AK4, TLN2, PRKAR1A, CCSAP, CREB3L3, PLXNA4, RNF114, NOX1, NLGN1, OXA1L, PTPN5, FOXP2, DCN, HSF1, CPLX2, GRIN2A, IL1B, MBIP, INPP1, USP49, CDH1, SAMD8, ATP5PF, MEP1A, IL13, RPL7A, LEMD2, TGFB2, INPP5K, CXCL3, CELSR3, DDX1, NDEL1, IL6R, PARK7, PRKX, ANXA2, ATP6AP1, NDUFA13, TP53AIP1, MAS1, CYGB, TRAPPC8, ITCH, NADK, PHF19, SIRT1, PRIMPOL, ABCG5, JKAMP, JAML, PSEN2, RGS2, DDIT3, CPNE6, XPO7, ATAD3B, SOX9, MAP3K11, NODAL, P2RX4, HERC4, HSPA2, SLC30A6, ZW10, HEY2, PRKCD, CHMP4A, CXCR5, HERC5, STAR, DPPA2, SLC7A8, TMEM204, KRT20, LSM11, EREG, WDR35, UBE2K, SF1, BACE1, CASP8, SCFD1, TXNRD2, GPR84, TGFB1, IL17RA, CCNH, WWP1, WDR1, NDUFAF1, OR5W2, COL1A2, PGF, NR0B2, ENG, PCDHB14, FGF23, GRM2, CRPPA, RIPK2, ZNF622, THEM4, RFLNB, MYC, AGK, AANAT, GNG3, MMP19, PRKCSH, PTK2B, PTGES3, CCL14, TRRAP, MMGT1, SMARCC1, RHOQ, OR5H15, THY1, JMY, PTPRS, SMARCD3, GIMAP7, CDKN2A, PMEL, MTHFD1, TPX2, ADGRG2, BAX, SCN1A, OTP, TNFRSF1B, ZIC1, ZNF382, PDCD4, CMKLR1, ENPP3, PTGIS, PTK2, DHX57, TP73, PLAU, KATNA1, CCKBR, TRIP10, CTNNB1, NPR1, CPSF6, PLXNB1, CSNK1G2, MACROH2A1, ECHDC2, MEA1, TIAL1, ULK1, CHEK2, STAT1, MYOCD, ADGRG3, PIK3CA, MAP2K2, RASA4B, MFRP, RAB33A, RELA, CLK4, PVR, RPS28, P2RY1, RPL10A, CAPZA2, TUBA4A, NRXN1, DSCAML1, ECM1, OGT, SEMA3F, RLIM, ANXA1, CAV1, ANXA11, CTBP1, ARL13B, NCOR2, GNG12, HSPG2, WNT7B, P2RX6, EPS8, RAPGEF3, ADAM15, BDH1, RNF181, CHL1, NEU3, CSF3R, IFI30, CST4, IFI16, STARD13, GRIN3B, RNF169, HSP90AA1, RAD52, MIA
Column: pone.0200003.s006.txt--Unnamed_605

Genes (251): APOC1, SNRPB, H2BC12, SYK, CCND1, HEXIM1, OPRD1, STAP1, RLF, MITF, DMRTB1, BMAL1, LPGAT1, BPIFB3, RNF7, CBR4, GCN1, PIP4K2A, CACTIN, DTD1, PPM1D, A2M, NCOA3, LSM14A, ESR2, ZNF189, SCN5A, SMC5, PFN3, SDCCAG8, DMRT3, PIK3CG, OR2AG2, ATF4, OPCML, YWHAE, CLP1, PERP, ZC3H8, POLR2G, RGS21, DMRTC1, PIP5K1C, CHMP5, RBP3, OXTR, NR2E1, NUS1, GLIS3, PSMA6, DCN, GGTLC1, PDGFRB, TFAP4, GAS6, UEVLD, GSK3A, TCF7L2, FKBP1B, HMGA2, PRKAR1B, DSG3, DNAJC1, INPP5J, SZT2, TMEM59, PTPRZ1, IFT140, NECTIN2, FGF16, IL1RAPL1, NEK5, ACP3, OAS2, TRPC3, PTGER4, RHBDF1, CAMK2N1, BARD1, MTHFD1, MALT1, P2RX3, DDX21, LRP4, RAD18, ALKBH1, CCL2, RNASE9, XBP1, TCAF2, FOXJ1, INTS7, HNMT, ACVR1C, MAP3K15, BCL11A, CDY1B, TARBP2, CREB3L1, NME2, KISS1, PAWR, HPGD, WDR75, DLG3, MAP6D1, HDAC4, ICAM1, VN1R2, BRSK2, COL11A1, SMAD4, CAV3, PNN, TNNT3, PRKCE, MASP1, USP34, HAX1, TMEM175, DKK1, PLD1, GRHL2, AACS, GDI2, APAF1, HPRT1, PAM16, PSME4, RBM8A, CASP9, RNF152, ERCC1, PML, DUSP3, ADSS2, GHRL, FGD2, UGT1A3, TP73, SEL1L, MAP3K7, TGFBR1, TFDP1, ATP6V1C2, RARA, TK1, MMP14, LPAR3, VWA2, CD8A, PIGT, LEP, SYNJ2BP, TMEM8B, HIPK4, CTSZ, FGF13, MTMR2, ARC, IL9R, BUB1, ALDOC, RAB1B, UBB, MAD2L2, KRT23, UROD, ATP6V1F, PPP2CA, ANAPC11, FIS1, FGR, LCP1, IBA57, ERMN, MRPL49, SLC7A8, CNTN3, MOAP1, GOLGA7, LTB4R2, MAP2K3, SMARCB1, LRRCC1, JAG1, CXCL12, EEF2K, NFYB, NME1, UBE3A, RUNX2, UFD1, PRKCI, BCL2L11, PDPK1, DLG1, TSSK2, SPATA18, DPYS, TRAPPC9, ABCA7, PURA, RTEL1, CHST5, CDH17, TSSK1B, ARHGAP21, ZFP36L2, KCNH4, NLRC5, MT1B, TGFB1I1, PAK2, RPL36A, CACNA1A, BDH1, PBX3, TOLLIP, CDKN1B, B3GAT1, IL18, GALNT10, CYP4F2, ASPH, ADD2, USP9Y, KCTD5, GDF1, ITGB1, EEFSEC, AKT2, SIAH3, EIF2D, EMC6, DAB2, OR52I2, TPD52L1, LHX9, SRP9, CCL24, DCAF12, EMP3, CAV1, SOX1, KNSTRN, SIGMAR1, CENPV, CERS5, FKTN, ZFPM2
Column: pone.0200003.s006.txt--Unnamed_606

Genes (256): ZNHIT1, FBXO22, CCNB1, MMD2, FKBP4, H2BC5, NHERF1, MVK, CELSR3, RELB, BIRC5, OR51D1, SOS1, EDEM3, HSD3B2, RAB3GAP2, ARPC2, PPP1R15A, CTHRC1, TRAF3, RNF175, MGRN1, P4HA1, FABP4, ARHGEF26, SLC7A10, PRKACA, DNLZ, SLIT2, NLRC4, CCDC93, AGTR2, PTK6, CDKL5, WAS, ACER3, KCNK2, PPP2R2B, SYT11, SERPINA5, SLC22A23, OR6C4, SPHK1, RIMBP2, GRID2, GATA2, PLXNA3, LRRK2, GLDC, UCN, OMA1, TMX1, HUS1B, PGAM4, STAT1, RARB, IRF4, EDC3, CCL28, NEDD8, DRP2, H3C2, IL23A, PMAIP1, PSMF1, TRIM38, IRAK2, NDUFS1, RPS14, GNS, SFRP2, MATK, RAPGEF3, CSPG5, KRT14, PI4KB, KRIT1, DKK1, ROCK1, CALM1, TXNIP, CBLL1, PPP1R2C, TOB1, BSN, ERCC1, PDCD10, ANO1, SH3KBP1, PREX2, SEPHS2, XBP1, TIMM9, CXCL5, GDNF, EHD2, PSMA6, GINS2, PGM2, ABCA9, MST1R, SCNN1A, KCNN3, ZFP90, MKKS, KMT2E, STAG1, CFD, TKTL1, SPTA1, RGS14, IFIT5, OR5V1, GNAO1, SLC9D1, KIF2B, DNAH10, BCL2, SPTBN5, UNC13D, RELA, RAD51C, SLC9A1, SRPK1, ERVH48-1, AADAC, THAP9, HIF1A, PDYN, SLC33A1, H4C14, SGK1, DERL3, JPH1, ESRRA, ZNF16, APOA1, KIF27, RBM26, NLRX1, CDK5, SMDT1, SMYD3, ZNF675, KIF26A, ATRIP, PA2G4, SLC25A3, SCARF1, PRAMEF1, H4C3, YBX3, UPF1, MYL4, ATP5ME, DDX19A, RGL4, CLCN3, H3C12, ATP2B1, MRPS5, SRC, SCN7A, SLC30A3, ATP5PF, PRKACB, CTNNB1, DMRT1, PRRT1, DDIT4, OR4K14, KLHL42, ORC2, ST6GALNAC4, ASTE1, NR2E1, ARHGAP10, OPTN, STAT5B, OR2B2, RAB11FIP4, RAPGEF1, ZBTB16, EGF, MAP3K6, RPLP2, CCL8, DNASE1L2, ARHGEF5, RYK, TACC2, CERS5, SOD1, TAB3, DRAXIN, RP9, SLC4A8, GPD2, NCR3, SLC4A5, WNT3A, FAM162A, XIRP1, SRM, CAV1, TNNC1, ADORA2A, NCAM1, VIM, TEK, RAPGEF2, CHP2, RAB30, CX3CL1, CACTIN, CLSTN3, HOXB3, SLC30A9, PLAG1, SULT1E1, GABRA2, ZSWIM6, CARNS1, AAMDC, KDM2B, KCNJ4, HYAL2, SYNGR1, ROBO1, TTN, MVP, CYP26B1, SMAD3, DDI2, HERPUD1, COX6A1, PTF1A, MYO1C, TXNDC8, MAVS, SLC16A9, NUP62CL, APP, GAB2, SOX18, STRN4, LIN28A, MAP2K7, DRD1, KLRG1, CLIC4, TRIM22, ITGA1, IFT54, POP1, MRPL32
Column: pone.0200003.s006.txt--Unnamed_607

Genes (250): RPS6KB1, GUCA2B, MPP1, NMT1, USP9X, DHX15, FLT1, ARPC2, DNAH6, TAP1, ARFGEF1, GMEB2, RASGRP4, EPHA4, OR2B6, SPINT4, SMPD3, RIC1, GSN, CLOCK, SPINK2, ELP3, BCL2L10, VAMP4, PSMD14, PLEKHO1, TCHP, LIF, ATXN7, FZD2, ADAMTS15, ARHGAP40, MAPK9, PPP2R3B, RAC2, TNFRSF4, KLK14, S100A8, KLF11, PPIA, GRIK4, CABP1, PAK1, PHF8, L1CAM, CAND1, IRS1, COX7A1, PDZK1, NR1I2, MX2, PHKG2, RAD23B, LGALS9, KCNJ12, FOXC1, PDLIM5, ANAPC5, ERBB3, ELFN1, RAMP2, DNM3, PDK3, MZF1, SMG7, MASP2, DNAAF2, MIOS, KLF5, TAS2R4, OMA1, KAT2B, TBXT, CEP78, CDC42, NLGN2, SMC2, KRTAP13-3, GNGT2, ST6GALNAC3, POU3F2, TRIM17, NFASC, ATP6V0E2, AZIN1, CD4, GPR33, AMH, TRIM8, AP1S1, BBS10, LDHA, DHX38, PGAP1, RAC1, MMP13, ADORA1, TNKS, GNAS, OTUD7A, ANO6, PRDX3, ZFHX3, FMN1, UPK3A, ADORA2A, POP4, NODAL, CXCL12, MAPT, TMPRSS3, MYOF, GBP1, WNK3, BMPR2, STAB2, RACGAP1, MASP1, POMT2, DMTN, STK25, CHMP3, PMAIP1, PIP5K1C, SPRED1, DUSP2, PANK4, ARHGAP4, CAPN2, ARHGAP11B, VAV3, RPS27, LRRC38, GHRL, ATAD2, GLB1, SLC10A3, OR5H2, LRRC19, VAV1, PHF21A, MYBPC2, LOXL3, ETV7, AVP, POLR1A, OTOA, CD44, PANK2, RABGAP1L, AKAP5, OCSTAMP, ACTR8, BAX, BAMBI, REL, HNRNPM, RBP3, BMAL1, IRAK4, ATP6V0A4, CALM2, EPHA5, H3C12, IL6ST, SIGMAR1, GEMIN4, EEA1, NPRL2, TNIK, TSG101, CDC23, HOXA5, SLC35A1, ST18, FGF16, ATP6V1C1, SLITRK6, ATXN2, REN, FOLH1, GPRC5B, MTERF3, HSF2, CHRM5, WNK2, ULK1, CCL3L1, S100A11, MEIS1, TRIM11, NTRK1, GNRHR, ASPM, PANX1, USP5, CALM1, HPN, CPLANE1, YWHAH, EOMES, SOD1, KMT2E, CHEK1, SMYD3, SIX4, IMPACT, GATAD2A, CADM2, CCNT2, CTBP1, MEF2B, PMP22, RAD51, LY75, SERPINB4, GLRA2, SYT7, HS3ST5, MRS2, MYOD1, SATB2, ARG2, LAG3, OR2S2, ADGRE1, ZGLP1, PAX2, DBH, FFAR4, SPIN1, SERPINF1, RAD51B, HAX1, SCARF1, CPEB3, TLR10, STOM, DDB1, CSF1, EYA1, SMARCD2, DNMT1, SLC25A45, NDUFC1, PSMB9, TAT, NME2, NFKB1, RAPGEF2
Column: pone.0200003.s006.txt--Unnamed_608

Genes (251): LRIG1, MYLK4, BICD1, PINK1, RFWD3, DEAF1, SNX17, HAND1, MYO1B, SMARCA5, TACC1, ACACB, WIPI2, MDC1, LRGUK, SYT15, NADSYN1, MDK, DEFB115, COL26A1, PIAS4, OGT, CNTNAP1, SPHK2, NPY, GPR65, MAN1A1, KRT14, STRADA, DDX5, B3GALT5, RPAIN, FMOD, PPARGC1A, DOCK7, RBBP9, FGR, RPL37A, KIT, SERPINH1, HPD, CREB3L4, OR9A4, RFX4, SRGAP2, MAPK6, ASH1L, RND2, ADAM15, FEN1, OPN4, TRPC1, STXBP5L, GRK6, CYP4A11, NCOA6, ATP6V1G2, SGK1, ANXA1, ATP13A5, TERT, NEK6, PADI1, SELENOS, NYX, HDAC3, ITPR2, NMUR2, MYO7A, ADAM9, DNAAF11, RPS24, MYH3, LCK, DDX17, LHX2, LPAR6, KCND2, GGA3, PGAM4, HERC5, HOXD13, WDPCP, TREM2, FGFR2, MT1E, MMP25, CACNA2D2, CMTM6, RIPK1, RANBP2, RIPK2, ADRA2A, EFNA5, RBM15, MYBPC3, SPARC, RPLP1, CYP2J2, RPL4, NFE2L2, HHEX, SERPINB10, DOCK8, PTGDS, UBE2J2, SH3BP4, VAMP2, E2F1, NDUFV1, ANKK1, ERBB2, NRP1, AGO2, RTN4R, ABI2, PTPN5, KISS1, CASK, FAM135B, HSD3B1, ACTA1, ACAP3, TRAK2, DENND5B, MAVS, MAPK15, BAX, POLR2G, TTC5, BLOC1S2, NPHP4, SRPK3, MAPKAPK5, OR7A5, RPH3A, APOB, GNG13, EPCAM, PTPN6, CCNL2, KLF12, HIVEP1, HACD3, FXR1, CAV3, F2RL1, BAG6, REN, CD58, ADAMTS1, THRB, IPO5, MAGOH, CDC25B, KCNAB2, FANCD2, KIF22, UNCX, PGF, COPB1, CD7, OGDHL, SCFD1, VAMP4, MAP1LC3B, SLITRK5, ROBO2, NCAPG, NOTCH1, DENND1A, BTK, RAB3C, SRGAP2C, RHOH, POLB, WNT7B, LAMTOR1, IL1B, SFRP2, SF3A2, MCM2, GSK3B, H2BC12, GDF9, PPP5C, DRD1, IL6, CCL3, CPOX, PLA2G7, NHERF4, MYOZ1, RAN, CDKN1B, ZRANB2, HDAC4, RPSA, CX3CL1, MAP3K9, ANKS4B, IL27RA, ITPKA, RAF1, LRTM1, TLX1, RAB30, RFLNB, TRAF3, CETN1, OR8B8, TRPM4, NAB1, RSPO3, SLC25A25, GRIN3A, NUDT16, COA8, CRTAP, KCNA5, NOX4, RIMS1, IL5, MICALL2, SLC2A2, SLC4A11, SFRP1, SCEL, MBD2, DYNC2H1, LRP8, THOC1, TBC1D3C, STX2, RAPGEF2, SUZ12, BBS5, B3GAT3, VEGFA, STN1, WNK1, PLA2G4E, PKDCC, ZBTB14, NAGS, RTN2, UFD1, CCL22, SLC25A34, RASA1, HTRA2
Column: pone.0200003.s006.txt--Unnamed_609

Genes (248): PTCD2, CACNA2D3, HELB, SELENON, G6PC3, SLC27A1, AGTR1, AGPAT5, BARD1, PVALB, TNFSF4, DMTN, ERCC3, ADAM20, PITX3, PIK3R2, PODN, ALDOA, ATP5IF1, ATP6V0A2, CACNA1F, CHEK2, AIFM1, DLL1, NANOS3, PCYT1B, HAVCR2, HJV, MAP3K2, POMK, MTUS2, ID4, NECTIN1, TIMM10B, DUSP1, PRKACA, NANOS2, NTN1, DEUP1, PRKCE, NOTCH1, PDCD10, TFAP2B, COX6B2, CCL11, GRIN1, SKI, AP3D1, TAS2R1, BBC3, SSBP1, DIABLO, AJUBA, PRKCA, NCK2, IKBKE, NRXN1, CTSW, SPG21, POLR2E, GPAM, NOL9, TIMP4, NPHP4, HDAC2, VAX2, PENK, OR52K1, JUP, DHRS4, EIF4EBP1, SOX30, PSMD6, FERMT3, PPM1D, TRIM24, REC8, PTPN11, WNK1, CDKN1A, SLURP1, SAXO1, PKD1, EP300, DMD, PYY, PLCB2, CYP3A7, SHROOM3, ABCC3, ARRB1, UQCRB, GNAT3, SLC12A4, ADRA2A, PHF14, CLSTN2, DCTN2, SOD1, ARHGAP24, TDG, NPHP3, F2R, DOCK7, HPN, MIF, RPL15, GCK, FPGS, RAB8B, PSMB9, CCL21, BECN1, ATM, FZD5, GADD45B, IL31, TIAM1, CCL5, KIF19, RNF19A, BCAT1, TCF4, AHR, ERCC2, RANBP2, MUL1, GYPA, PKN2, CCT5, TMPRSS11E, SLC39A10, OR4C12, ULK2, PRND, EPHA2, HS3ST6, PPP2R1A, KDM5C, VPS29, BCL2L14, DNAAF2, SCD5, BCL10, CLIP1, DNM2, BOC, TBCB, ZNF205, PTTG1, DVL2, SPAG17, ATRAID, PPP3CB, OR10A4, ATP5MC1, NME3, IQGAP3, LRGUK, WNT1, TRAF6, B3GALT2, ADNP2, CDC25A, CNP, ALS2, CDKN2A, CHST8, PLAT, IRF7, RABEP1, KCNC3, FN3K, FZR1, TAS1R3, BCL6, USP14, NR0B2, CALCA, S1PR2, RAB8A, AGRN, DAOA, CACFD1, RPL36, NR4A1, IL1RAPL1, SNRNP200, GSK3A, RGS2, NR1D1, MEF2D, HSD17B10, NAIP, GALR2, DMRTC1, RASSF2, MRPL9, SPON2, TIGAR, IL6ST, FLNA, AMBP, AXIN2, AGT, P2RX7, ARL1, PRICKLE1, GNAT2, HSD3B1, PSME3, DUSP10, MIDN, SYNDIG1L, CACNA1S, GCFC2, PSMB2, TNFSF12, PML, OR56B1, ECM1, NDUFS7, SGK1, PXN, CLASP2, TMEM64, PPP2CA, RPL11, GPRC5A, AUTS2, RMP64, STXBP5L, MAGEA3, COPG1, CFAP54, PAH, RALY, GC, ADA2, TNFRSF14, PIWIL4, KIF3C, RPS4X, ISX, IRS2, XCL2, CLU, LMAN2
Column: pone.0200003.s006.txt--Unnamed_610

Genes (248): PDE6D, CPEB2, KRT28, SYVN1, INSIG1, PGF, THPO, EGR3, BMPR1A, CDKN2AIP, DDX3Y, CFAP61, COXFA4, LRP6, POLR3A, NEFL, RPL28, IL10, CDC20, PLA2G5, YWHAE, SLC14A2, PSEN1, FGB, EPHA7, HPS4, MAPK7, CDC73, MCU, SERPINB7, SYT1, GADD45GIP1, TAX1BP1, MGARP, HSD17B10, STK26, RAPGEF1, KIF1B, ZSCAN9, H2AC4, LRRK2, NHLH1, PLXNA3, FXYD1, GRM7, STOM, SYT11, DLX4, BCL2L12, CHI3L1, E2F3, KRT76, CHD2, PLA2G4A, VAPA, RAP1A, LAMP3, HNF1A, PROS1, CLN8, CHD8, HDAC2, CAMK2A, CARD10, FAM20A, HSD11B2, RABEP2, ITGB8, ZNF541, CREM, MTHFD2, PPOX, ARC, WNT5A, ABCD2, ELF4, ADGRB2, NPY1R, SURF1, CRIM1, ATP6V0E1, CHPT1, ADGRF3, LIN7A, TUBGCP3, UBE2D3, FMNL1, NDUFB8, TAS2R8, ACSM3, CSPG4, HAUS3, DNAH10, TOP3A, RPS2, RDX, KLHL22, DGCR8, SLC9C1, GEMIN7, NR1H3, ZFYVE26, SMAD6, DERL3, SCN1A, LGALS3, IFNA8, PSAP, PPP3CA, GGT5, JUN, STAB2, PF4, STK11, NFKB1, PTCH2, VPS18, CHAMP1, CFAP263, LILRB2, ACTB, DVL1, ITSN2, RAP1GAP, PFKFB3, F2R, PODNL1, INSIG2, HELLS, GAS6, LIF, COP1, CCBE1, PGM1, COQ2, CLTC, PKN2, HMGB1, SLC39A3, INSR, RAD18, PIGP, OR8J1, P2RY4, ZGLP1, GLRA1, VDAC1, GPHN, ZPR1, SLC25A41, ACIN1, KRTAP19-5, SRRM1, UBE2M, SNCA, KYAT3, FDFT1, CCT6A, XBP1, FZD9, REPS2, ST8SIA4, DGAT1, CLEC10A, GCG, BCR, ST6GAL1, GBP6, CD24, DNM1L, GNAL, WFS1, CDC5L, HOXA2, VAMP7, SOX4, CCL26, KLK8, TBC1D7, PLPPR5, CSPP1, GJA3, B3GNT5, CBR4, CCNT1, FLVCR1, MERTK, TAS2R43, FNDC3A, FGF2, CTSL, TSC1, MRGPRX2, EFNA5, SCNN1B, VTI1A, SUV39H1, DR1, KCNB2, MICAL3, BAG2, KCNS3, MACROH2A1, CCDC39, SMAD4, BAG3, LRFN2, GNG11, HEG1, TRIM23, AP2A2, HLA-DRB1, PROC, COQ9, CNP, GABBR1, IKBKG, VAT1, SLC9B2, PTEN, MIA2, LYN, ARHGAP35, IFT122, AHCYL1, RORA, PIAS2, ACKR3, PTPRN2, EGFR, SCAP, WWP2, EPO, CHERP, CALCR, MAP3K3, DMXL2, TLN1, RNF149, SLC25A36, GNL3, B3GNT4, GCH1, IFT54, KCNJ11, CCT8L2, SP7, PTPRC
Column: pone.0200003.s006.txt--Unnamed_611

Genes (249): WWC1, PRKAG2, FFAR3, AEBP1, SOS1, DKKL1, WNT1, SCFD1, OTC, SLC3A2, LMTK2, TYMS, GIPC1, TRIM11, EPHA3, CARD8, HTRA2, HMCN1, OLFM1, CD86, ACP5, REN, GALNT7, CD4, FAM13A, PLK2, NOX4, CNOT2, TECRL, AGER, CD8B, CD14, PLA2G2D, MAP3K19, GUCA1B, CDK1, LDHB, GLUD1, B2M, ASTL, SNCG, CHUK, MFF, DBN1, TRIM27, NOTCH1, EXOSC10, ADAM8, AGBL1, DDX41, OR4K2, TAS2R42, KRT20, TAB3, ATP6V1G2, STAT1, HMGB1, UBE2G2, TAS2R16, RHEB, HMGN5, YWHAG, EPHA4, CHAF1B, RACGAP1, MSX2, NAP1L2, NGDN, UBE2D3, RPL18A, TNFAIP3, ATP1A4, ADH1C, ASIC2, EGLN3, BBS12, OS9, TSPAN5, NRBP2, ING4, EPOR, MUC1, PIK3CA, MAPT, EBF1, AP2B1, CGA, MED10, MAP2K3, LSM7, ASB13, SHC4, ABCC6, EIF5AL1, HEXIM2, SMAGP, DNMT3B, PIK3R4, TESK1, ZP4, CLSTN1, NUDT10, GDNF, CCNE1, RPLP1, ERBB4, RBPJL, NRXN3, FAM9A, GPRC5A, HJURP, DAG1, APOBEC3H, HPX, ENY2, ASIC4, EN1, RAP1B, DBR1, CHD8, CCL20, H4C7, BCL2L11, PAK1, CYSLTR2, RPL37A, KCNIP2, CTCF, PMPCA, TFDP1, PSMD9, UBQLN1, NASP, SPTLC2, NRG1, MAP1B, RAD51C, FRZB, AQP5, RNF182, XK, RLIM, NR4A1, CLIC3, PPIH, BCAS3, PTTG1IP, TSSK4, GPC3, PYGO2, JMJD6, PTEN, GNL1, OPRM1, HFE, CD55, ATP6V1E2, MAOB, CCNQ, LRPPRC, BGLAP, CAPRIN2, ATF1, GPBP1, SPTBN2, VPS37B, TPR, OGN, HNF1B, CAMK2B, TH, KRTAP10-6, SLC35C1, ACTB, TLR1, INS, TNRC6C, NKAP, AR, MARCO, HOXC13, DSG1, TAAR8, GNAT1, CXCR4, PKN1, DPYSL2, ALKBH6, CREG2, ANPEP, GTF2H2C, PLCG2, NOTCH3, CNNM4, ARGFX, PDGFB, NDFIP2, LUM, FZD8, MVB12A, KRTAP5-6, CUL2, PSPC1, NRP1, MAP2K5, GABRE, NLRC5, EMP2, PRMT1, MOV10L1, SEMA6A, MKKS, FBLN1, RGS14, CPSF4, TMEM64, ANG, MMP9, KCNK2, RPL39L, COL18A1, DCX, MXD1, GATA3, CEBPB, MFGE8, SPINT1, ARFGEF2, KCNMB2, STK32C, CHERP, HERC1, ATP2C1, BIRC5, EIF3F, NCK1, B3GNT5, LCK, NUS1, MCEE, EVL, HNRNPF, HOXB7, AP2A2, TSPYL6, FGF7, CASC3, CX3CL1, STARD13
Column: pone.0200003.s006.txt--Unnamed_612

Genes (247): CDH1, ABLIM1, UGT1A6, PSMD8, SLC25A14, FCHO1, GSTM1, TCEAL9, ACOXL, KDF1, CACNB2, MAP2K1, CHRNA9, SLC22A13, KIFC3, C1QA, MSTN, HADHB, USP20, SPTB, CBL, MRGBP, STAT5B, POLR1B, MS4A3, POU4F2, GDF15, MIF, BAX, POLL, KNTC1, BRSK2, KEL, KCNH1, ZNF148, VANGL2, PIK3CG, BCL2, SLITRK4, TPD52L1, RAP1GAP, DEFB105B, MNAT1, SYNJ1, ROCK1, MMP9, TRPC6, CERS3, IL6, PREX1, HMGB1, TTYH2, MRPS35, CTSC, MAPK8, TNF, YWHAB, CFLAR, TSSK2, OSM, SLC27A1, ANTXR1, CDC27, RBMX2, RIT1, TONSL, TBX21, HPX, H4C4, PRPF8, DEFB127, CTSH, APPL2, DCLRE1B, WDR12, EXOSC1, LRP5, TRPC1, PLPPR4, RRS1, TMEM38B, SIRT1, STAT3, TREM2, FGFR3, MKNK1, PAIP2, KCNE1, IGF2BP3, HCK, PDSS2, CPEB2, CDKL5, EYA1, BLOC1S6, NDFIP1, CITED1, SOHLH1, CALCOCO2, TRPM5, ECE1, GPR148, IPO11, NEURL1, NHERF1, STT3A, SOCS5, CD74, EDN1, DCLK1, NTF3, DCX, SHC2, PTPRN, MCRS1, NAP1L5, FGG, POU5F1, OR1J2, RELT, EIF3D, ZBTB33, CACUL1, CLSTN1, SLC18A1, SPHK1, ERN2, CILK1, RAB7B, TSC1, PSMD4, CCL8, PIK3C2B, BMPR1B, CLTA, RPL10L, LIPC, ATP1A1, SYT12, ITGA4, KRT8, CHRM4, MACROH2A2, HSPA1A, UBE2C, ZBTB16, GP1BA, NPLOC4, POLR2E, S100A10, TBC1D12, MYL7, DHRS3, GAS6, HSPA2, ST8SIA4, RPL7, WEE2, GABARAPL1, TBC1D8, CLN8, GDNF, MXD4, EP300, MTA1, PAPSS2, TMIGD2, KCNQ5, ASPM, CFAP54, PTGES2, WT1, CPNE5, KCNJ12, PRDX2, MYO18B, ABCA5, IL13, SPTBN4, OSR2, C1GALT1, DBF4B, PSMB3, MGAT4C, SMARCD3, ATP2A2, RNF144A, SIPA1, ONECUT3, SUMO2, IFNA21, RPS12, ZIC1, CHMP2A, ULK4, CC2D1B, HSP90AA1, CALCA, GRM7, SELPLG, CETN2, GK2, UBE2B, IL6R, CPAMD8, COA3, GALNT11, ACTL6A, ERCC3, RWDD3, DNAJC10, TRPC7, THBS1, TLR6, BCL2L1, LST1, AKR1B1, LRGUK, RXRG, EPHA7, RORC, CIAO2B, OGN, HPGD, EPOR, CCN1, E2F4, ING2, TAF1C, FZD3, PDHB, NSMAF, AKAP9, SNTG1, PPP1R11, VEGFC, ROCK2, ALOX12B, FABP3, GCM1, ADAM28, YWHAE, BRCA1, ALPK1, SOCS2, PTHLH, RC3H1
Column: pone.0200003.s006.txt--Unnamed_613

Genes (247): TACSTD2, PSMD4, PDGFB, ANKRD17, NDST1, CCL4L2, HIP1, CCKAR, KCNQ3, TLR4, SPEF2, MAN2B1, EDEM1, SMAD1, REXO2, PRMT5, IGF2, PPP2R5B, NR2E1, INF2, ELP4, SPRR3, DNAH2, ZNRD2, TAPBPL, IDH3A, ANGPT2, RAG1, SIGIRR, TBX3, HFE, PRKCA, ARFGAP1, MCM3, CAV1, CCN2, TLR9, MUC20, MYO6, SIX1, GSTT2B, GSPT2, SDC2, MAP10, F2, PTAFR, ESYT3, TRAF7, SUPT5H, KRT8, RARA, APP, ERCC4, HLA-DRB1, KDM4C, JUN, OR7C2, PDE1B, JAM3, FGF8, PRKRIP1, RMDN3, WNT9B, FZD6, STRAP, ANK2, USP36, HEY1, NRG1, SNN, UPP2, EPRS1, GALNT18, EIF4EBP1, IGF1, HELB, NUP62, SMARCA4, RPA4, RAE1, MEDAG, AEBP2, DEFB119, BIK, SELENBP1, TFAP2A, SV2A, FGFR2, LCK, POPDC1, GPR42, MAPK12, CLTC, PASK, SIK2, AP1G2, STARD13, ELL, S100A8, NDC1, LGALS1, RASL11B, WLS, USF1, SH2B2, SEC14L1, PSMD8, EXOSC7, STOML2, IL6, HPN, GNB1, ACSL6, PARK7, ZNF570, CCL21, NUP214, MYO1D, MTHFR, ALG6, NOC2L, ACTN4, EGR1, HSDL1, BCL2L11, CCDC39, CHAF1B, SERPINA7, NEFH, MARF1, VCP, KLRC4-KLRK1, TNF, TSG101, TBX5, APEH, STAT3, APOH, HNRNPA2B1, NDUFA6, NRG3, PIK3R5, MAPRE3, OR1I1, DDR2, RAB11FIP3, PRPF19, ADIPOR2, RFLNB, EEF2, BMP2, ECM1, SLC30A8, KCNIP4, ZNF219, ARPC5, CD40, ADGRD1, NLGN3, KCNK15, JSRP1, SPAG9, CHRND, HPGD, VASP, CACNG5, LPCAT3, CLASP2, WNT3A, IL17D, VAMP3, PIK3R1, TSR1, BAIAP2, NCAPD3, GPC3, SIRT1, CYP4F8, ZBED3, SLC2A9, CNIH1, TBL1X, CNOT2, SLC6A14, RNF111, AGTR2, YWHAE, UCN, KPNB1, GHRL, MAP7, CACNA1D, SPG11, MAP2K5, CHMP4C, ELK3, B3GNT4, TMUB1, RELN, CER1, ERN2, RPS27A, TFEB, KIF1C, ACTA2, FZD2, CRTAP, NUP210, DRD1, SLC17A2, MARS2, SNRPG, THRB, UBE2L3, ITLN1, PTPRO, AKAP3, MRPL18, ZAP70, PSMA6, PINK1, ELOVL6, DNMT3A, RALA, AKT2, BRCA1, CPSF1, NTRK1, ATP7B, PGAP1, PARVG, SNRNP27, XIAP, TGFB1, INPP5K, IFNA2, HTR2A, MCM10, DAPK3, OR4N5, TTLL11, BAX, ERN1, FAM20A, OR8G5, GGA2, STK24
Column: pone.0200003.s006.txt--Unnamed_614

Genes (248): RTN4, GDPD5, CREBBP, RPL10A, HPD, CYFIP1, XBP1, MMP19, DUS4L, BTK, PHIP, PIK3CG, HOXB8, PIK3R6, SLC45A2, ING2, CBX2, OR5K2, PTCD3, ATM, NAPB, UBD, GLI2, PALM, TOX3, PBX3, WBP11, GAN, IKBKG, PSMA3, UBA52, TCIRG1, GRIN2A, FZD5, HGF, SPINK5, RYR3, IL6R, FLNA, FSHR, PIK3R2, CARD10, FSTL4, CIPC, PAPSS2, NELL2, NDUFB9, SRSF1, JARID2, ICAM2, PRKAG3, H4C3, SLC6A3, TONSL, PLEK, SYNJ1, EHD2, CEP126, NGFR, DCC, APC, FXN, PRND, CPXM1, AKAP1, TNFRSF11B, MATK, RNF185, EGR2, S1PR1, FBXW5, MYH11, CAND2, CDH22, FOLH1, CNOT3, ADAM17, NRG2, ARL6IP5, DYNLT4, MXI1, RPS18, CPS1, ZSCAN29, LLGL2, BCLAF1, RGS17, IL1B, CERS2, MYO18B, MID1, UBR2, KCNJ4, SRRM1, TLX3, CISH, PTGDR, NFIB, IL7R, ZFYVE16, RDH8, SOX17, HDAC9, PLEKHG6, IFNA7, ST8SIA5, RBBP4, ATP5PB, TENM4, MLLT11, E2F1, PDGFRB, DYNLRB1, OR51G1, EIF3A, POLR2J, TRIM67, MACROH2A2, ARID3C, PGR, HILPDA, SYNE3, ENDOG, LRRC70, STARD3, ABCB8, ULK1, CCNT1, BCCIP, KCNQ1, ACLY, RCC2, SPRR2G, WDR7, ARFGEF2, POLR2D, CHMP1B, MTNR1A, CASP2, MED13, ACE, PTGER3, AGTRAP, MGME1, PTGER4, AQP1, ELP2, KIF12, API5, SCARF1, SELP, CENPC, PLXNB3, DLG1, SYTL3, VPS4A, GHR, KCNC1, OR10Z1, CASP8, RIPOR2, UNC13B, GPRASP3, CRYL1, CCL3L1, PARP9, GPRC5B, CKAP2, SCRIB, MCCC2, TP53BP2, RWDD3, TBCD, GRHL2, GPR143, LTK, PSMC1, CALCA, CYP2R1, TSPO, PTEN, TMEM9B, NRIP1, APOA4, HMOX1, CDC20, ADAM2, ACP3, OR4N2, NSUN2, NEK1, MYO10, PRAMEF19, BCL2, MALT1, PRKACG, GIMAP7, RACGAP1, MID2, SFXN4, NTRK2, ATP1A2, RHOG, TESK2, ERBB4, MAP4K3, EPB41L5, ZNF564, CDH3, GOLGA4, GALNT3, OR4A16, SLC39A8, USP47, TSHB, IST1, MAP3K9, SOD1, DYSF, CCNI, MAPK3, SPNS1, APBB1IP, RFX5, CLN6, UQCRHL, UQCRH, ADPGK, TYK2, MAPK7, TTLL8, HS3ST5, ENPP7, MARK2, TLR9, PRKCZ, SIRT2, CENPN, GJA3, SPTBN4, NDUFS8, GDF5, SPN, PROX1, BDH1, SLC5A7, FOXN1, ASPDH
Column: pone.0200003.s006.txt--Unnamed_615

Genes (241): AK5, HTR3D, GCNT7, SMAD1, RBM11, BTN2A2, AR, IRS1, PLA2G4A, COPE, RAB3A, AXL, PLA2G6, ENPP2, PSME4, PAWR, BRINP3, GOSR2, ZPR1, SNCA, ASPHD2, MTM1, ARL6IP5, CDIP1, IRAK2, COL5A2, CLU, TUBA1B, SLIT2, GJA1, KCNJ11, BCAT1, UBE2N, SCN2B, ERBIN, CORO1C, BMAL1, NCOR1, TRIM31, SPTBN4, TMBIM4, BTK, NTSR1, AMH, TRIP10, NRK, LIPC, ATF4, LTC4S, ATXN7, EFNA1, POU6F2, FGF10, SYN3, DCUN1D5, RPL13A, PTPRZ1, KAT2A, EDAR, MYD88, SLC25A3, BNIP3, NOG, MRPL35, ATP8A1, JUN, GNG4, KCNC4, REEP6, ITGA6, SH3KBP1, NKX6-2, THEMIS, KDM8, KIR2DS1, SEMA3B, RNF41, ZRANB3, IQGAP1, SERPINA6, KANSL3, TOM1L1, ASXL1, TMEM145, ESAM, MAPRE3, SSH1, CCNG1, B3GAT1, GHRL, RPS27A, PSMC3, ADAMDEC1, ATP5PF, LIG1, ACHE, PPBP, REL, AKAP5, FGD1, PDE4D, EIF4H, POU3F1, LMNA, CASP3, STK11, ADK, PNLIPRP3, MAFA, SHROOM2, AKR1C3, RPS21, KAT2B, ZNF296, INSM1, C3AR1, ARG1, SEMA4B, OR6B2, UBA7, TGFB1I1, PRAMEF6, AGPAT3, RRM2, SRCIN1, SIGLEC9, P2RY1, MAPK11, RIGI, SLC38A9, CDSN, PITPNA, OR9G1, MAPK7, TAB2, CACNA2D1, OCIAD2, ENSA, CLCF1, ATP2A1, TACR1, PRG4, GJD3, PDE6B, PPARA, CDK2, S1PR1, COA6, SLC17A9, APOA4, XRCC5, TBC1D12, SKA3, AQP9, CD300A, KIF5C, FLT3LG, TNFSF18, TRIM54, RHOQ, ITGB1, RBM15, PTGER4, PRKX, RAD51B, CD40, TNFRSF25, ADCY2, CDCA5, GUCY2C, NRP2, KPTN, TEAD4, RPL7, SGMS1, ALOX5, ADRB3, NCMAP, ITGA3, ARHGEF33, HTR2B, NINL, GFI1, ANKRD1, NRP1, KCNJ18, HTR2A, SOX5, CDKN2D, NLRP6, OAT, FOXJ2, TIMM9, LTK, AFAP1L2, SYNJ2BP, PARK7, NSRP1, CDC50A, PIK3C2B, ACKR3, ABL2, HSP90AB1, EPHA4, AKAP6, MRPS35, SNRPD1, ALX1, WNT7A, GNA13, RAPSN, ARAP1, ATF5, BTRC, SIGLEC10, DIMT1, OR5I1, OR10T2, FBXO7, BAIAP2, NSMF, CCR2, WRN, ARRB1, PTGR2, MAML3, MGAT4A, PTGER1, OCRL, IRX5, STRN, MOBP, PPP1R3A, OPN1MW, ANAPC11, SLC14A1, FZD7, IHH, TSPAN10, TGFB1, CRLF3
Column: pone.0200003.s006.txt--Unnamed_616

Genes (248): KCNMB3, MAP4K3, HCLS1, GADD45A, UBE2K, FOS, AK5, LAMA5, GPR141, NME3, RAB13, TMC8, ETFB, KCNK6, P2RX7, AWAT1, TEK, PDK3, QRFPR, SPRY2, COL5A1, SGK2, CD300LB, LMCD1, STMN1, NUTF2, LAMTOR2, NLRP11, TDRD1, SLC38A3, MED31, PLCB2, PLXNA2, SLC1A5, DAB1, NR2E1, C3, RPAP2, ATP8A2, CADPS2, ADAM22, PLK1, POTEI, TRIM68, KIF13B, ARHGAP12, GNAQ, PTCD2, RRAGA, MYH9, OR2H2, PLD1, BMP10, MICA, ZNF207, ATAD3A, PRAMEF8, SNRK, MPV17L2, STAR, TGFBI, DLG4, STK17B, CHRND, RINT1, MTMR2, PRKRA, CAMK2A, PNPLA2, RNF2, HSD3B1, DMRT2, BMP15, FOXN3, MAMSTR, MBOAT1, KISS1, KCNH5, TIMM17A, KIF20A, ITPR2, DRD4, FLT3, GALK1, NUDC, AVIL, RUNX2, IL10, VDR, MET, IL36A, FBXO31, MYO7A, ACTN3, DOCK8, COA1, DIO1, STAB1, ACER3, GATA2, BCL2, GZMA, MRPS30, RLN2, OR2A25, RHBDL3, MIXL1, RNH1, DCLK2, IKBKB, POLR2D, USP15, AARS1, DVL2, FES, STX5, BABAM1, ATP2B1, OR2M7, CLASP2, TNNT1, ZFP41, NOS1AP, CBLN1, RELA, MRPL17, IFT122, KLF7, ATP1B1, KIR2DS1, MCM10, BCL6, ITGA2, PAFAH1B2, CTNNB1, BMP5, MLST8, CD44, CYB5A, WWP2, GSPT2, ATN1, PDE2A, CGA, NBN, TRDN, FBXL4, HAVCR2, NEU4, CHCHD1, ATP13A2, STK11, RIMBP2, TTC9B, E2F4, CNTLN, PSG11, ATP4B, ILK, ATP8A1, DCUN1D2, RNF216, MERTK, PTGER2, TLR4, ATP6V1F, MAP3K7, CDK17, APC2, OR51B2, BMP8B, QSOX2, CDC42, ADCY6, POC1A, BECN1, PLXNB3, H2AX, SPDYE2B, CERS2, PLCB1, IFNA2, TARDBP, SHC4, CCL21, NMI, YBX3, ULBP3, IL6ST, AKAP5, SDCCAG8, SNX8, SIRT2, UQCC3, PCCA, CHAD, CTNNA1, COL14A1, TTLL11, ESRRB, PEMT, NAXE, SLC22A7, IPO9, RAPGEF4, KRT19, NTN1, FRZB, GABRR1, ESR2, RXRG, MYL12B, GUCY1B1, FSCN1, SOX17, ATP7A, PSMD1, BRD4, ERAP1, EGFR, GLI2, PSMF1, NLRP6, IFNG, NEUROD1, IRAK3, ALG13, UBXN1, ETV4, AKR1C4, MAF1, KCNJ11, NHERF1, INHBB, RPS18, KANK1, TRPS1, CEBPA, AQP3, RPS20, GNB1, CDC26, FITM2, TAOK2, PAK3, STAT6, TRAF2, GNAI3
Column: pone.0200003.s006.txt--Unnamed_617

Paper: PMC6049916 (part 113 of 145)
